Gene lists read by software from the paper's tables and supplementary files (Rummagene). Names were converted to human gene symbols, whatever the organism studied; row order is not kept.

Genes (49): LCLAT1 G6PD NAGK PYGL ADK MTHFD2 GNPDA1 PIP4K2A PRPS1 MINPP1 ACOX3 ACAA1 ADA DGKQ ENTPD1 NADSYN1 LDHA RDH11 PAFAH1B2 CHDH PLA2G2D GATM GSTO1 SMS ATIC ACACB POLE2 DNMT1 PLCB3 TXNDC12 TXNRD1 HPRT1 FTH1 PFKP PTDSS1 NEU1 ASNS KYNU HEXB PIK3C2B ADH7 ACAT1 AGPS POLE POLD1 PAICS SHMT1 P4HA1 POLD2
Column: MI2020-6716908.nxml--Id
Caption: PIP4K2A used to build the prognostic model, and then we calculated the risk scores (**Table 2**)  Then Lasso-penalized Cox analysis found 30 genes to build the prognostic modelDNMT1ADKADAPAFAH1B2PLA2G2DDGKQADH7ACOX3ASNSHPRT1ATICPRPS1NADSYN1RDH11HADHB

Genes (325): ODC1 PTGS2 DNMT1 SEPHS2 NT5C2 ALOX12 PLA2G3 ACSL1 ACADSB CYP26B1 CA12 SMS ENPP3 ACYP1 PTDSS1 ACP3 GPX3 CYP2J2 KYNU PDHB POLR2K RRM1 PFAS ADH7 ACAA1 ADA ADH5 ACOX1 LDHA ACHE CD38 NNT ALDH6A1 MTHFD1L ALOX15B DCK PNPT1 TYMP MGST1 GPT2 PC GATM ACADVL PGM1 PTGIS PIP4K2A ITPKA ACO2 SGPP1 LPCAT1 ARG1 ATIC ALOX15 CA9 CYP2C18 ASNS ITPA HEXA PIK3C2B CHDH PISD DNMT3B INPP4A HNMT OAT ALDH2 SMPD3 POLR2G DHRS9 GSTP1 GLO1 SULT1E1 POLR1A MGST2 ACP5 DGUOK POLE GNPNAT1 TPMT PGP TXNDC12 NIT2 AK2 UPP1 PLCG1 NME1 FLAD1 CMPK2 POLA1 RETSAT PLA2G2A PAPSS2 POLR2H LDHB DEGS1 CES2 LPGAT1 AGPS UGDH GMDS AMY1B DHDH GYS2 GPT PSAT1 NUDT5 PGD SMPD4 AOX1 IL4I1 GPX7 PDE7A GGT1 PFKL ISYNA1 NME2 PIK3CA FTH1 AMDHD1 ALDH3B1 SHMT1 SULT2B1 ALDH3A2 CPOX PPAT G6PD POLD3 GGT6 RRM2 PAICS AOC3 B4GALT1 GSTA2 HAL ALDH9A1 SHMT2 ADSS2 PLCB4 POLE4 GPD1L POLD2 MGLL TPI1 CA8 GMPPA AMPD1 ME3 GSS GAMT POLR3K GLUL GMPR LCLAT1 SUOX HAGHL DGKQ NPL CKM PYGL ADH1B CA2 INMT NAGS EPHX2 NME5 CA13 FMO1 POLR2J GNPDA1 ADK ALDH1A3 EHHADH POLE3 PFKP DUT PIP4K2C NADSYN1 CA3 PCYT1A CP PFKFB4 HK2 POLE2 HPRT1 MTAP DCT ALAD GGT5 GART GLA ACOX3 DGAT2 PCCA NME4 TDO2 ARG2 POLR2D RDH12 PRPS2 ACADS HK3 UGT1A8 PIPOX PAFAH1B2 CDO1 GUSB MTHFD2 ITPK1 UGT1A7 SRM CAD HEXB GSTO1 UXS1 ACSS2 TYMS PRIM2 GNE TYR GFPT2 ALDH3A1 RDH11 ENTPD1 PYCR1 CMPK1 SDS PFKFB3 PGS1 P4HA1 EPHX1 HADHB ACP2 ADCY3 PRIM1 CDIPT B4GALT2 MBOAT7 GAA ACER1 WARS1 DTYMK ASAH1 NAGK LIPG GCLC NT5E AGPAT4 GPI ADH1C CYP2E1 GBE1 AGL TH PLCB3 ENTPD6 ACACB FBP2 HMGCS2 P4HA2 MINPP1 PSPH ALDH1A1 GOT1 HADH GSTA1 ALDOC FMO2 LDHD SMPD2 NEU1 LAP3 ACP1 PCK2 PGM3 MIF ETNK2 UGP2 INPP5E PAFAH1B3 CYP3A5 NT5C LRAT ACAT1 CKMT2 ACYP2 CKB CAT CHIT1 POLA2 IDO1 GPD1 LPL CYP2F1 SPHK1 CHST11 TXNRD1 GGCT RDH16 LPCAT2 PLA2G7 CA6 MTHFD1 PIK3CD ACADM DEGS2 TK1 IDH2 CHPT1 GMPS AGPAT3 SUCLG2 DDO RENBP IMPDH1 GLS PTGDS PYGM PYCR2 UMPS PRPS1 AKR1B1 LCAT PLA2G2D POLD1 MAOB
Column: 6716908.f1.docx-0-gene
Caption: Supplementary Table 1: the expression of included consistent altered metabolic genes in TCGA-HNSCC  Click here for additional data file

Paper: PMC7787728
